Gene lists read by software from the paper's tables and supplementary files (Rummagene). Names were converted to human gene symbols, whatever the organism studied; row order is not kept.

Genes (7): BAK1, EGFR, NDUFB9, CDKN1B, GAPDH, SUPT3H, CHMP6
Column: 12920_2022_Article_1261.nxml--Gene
Caption: identify the most robust markers for prognosis, with the optimal λ value (lambda.min) of 0.066**1**  Multivariate Cox analysis among ARPs in the discovery cohortNDUFB9BAK1SUPT3HGAPDHCDKN1BCHMP6EGFR

Genes (523): SLC25A19, MYLK, ITGA3, PPY, MFN1, COX8A, DYNLL1, RFWD3, NPC1, STAM, ST13, TXLNA, ARSA, STAT2, IFI16, HSPA5, WDFY3, DAPK1, H3C1, EIF4G1, ANXA7, IFNG, VPS41, MAP1LC3A, PRKCD, SNAP29, P4HB, MAP1A, ATG10, TIGAR, NRBF2, NFKB1, KCNQ1, GABARAPL2, CALCB, NAF1, GABARAP, HILPDA, CHST3, MAP1LC3C, MVB12A, AKR1E2, DIRAS3, CAPS, SH3GLB1, PRKCQ, EVA1B, TOMM7, PFKP, VPS37D, IRGM, RNF41, PGK2, LAMTOR2, ILRUN, LIX1L, MAPK3, SIRT1, MFN2, IST1, NFE2L2, VPS25, TP53, PTK6, ACIN1, RAB24, PLOD2, RRAGA, NRG3, PHF23, LMCD1, GABRA5, SLC22A3, CCR2, ITGA6, ARNT, CAMKK2, RAB7A, EIF2S1, CXCR4, PRKAB1, FAM131B, CAPN2, ZNF189, FABP1, KLHL24, DNAAF2, TNFSF10, LAMTOR1, TCIRG1, CRNKL1, PRKAG1, ATF4, MAP2K1, MARK2, MTMR14, TEAD4, EEF2K, HK2, NEFM, CFLAR, BECN1, VDAC1, ULK3, LGALS8, PDK1, FGFBP1, CTSL, MBTPS2, LARP1B, FAM13B, CALCOCO2, YIPF1, PARP1, ATP1B1, BECN2, TBK1, PEA15, SERPINA1, SAR1A, TM9SF1, WDR45B, VPS18, ERBB2, DRAM2, NUP93, TP73, LAMTOR5, PLEKHM1, VPS16, CHMP2A, PEX3, RAB1B, TRIM5, WDR45, TP53INP1, HMGB1, PRKAA1, DRAM1, VMP1, SESN2, FGF14, PPARGC1A, EIF4EBP1, ANXA5, ATG5, CLVS1, ZFYVE1, CD46, EVA1A, ATF6, ATG9B, DPF3, ACBD5, SPATA18, ULK1, RRAGC, IKBKB, RIMS3, DAP, BNIP1, TMEM39B, FBXO7, CDC37, LENG9, CHMP3, PIK3CA, TUSC1, BAX, MAPK9, UBQLN4, ZKSCAN3, UBQLN1, HAPLN1, LRSAM1, UBA52, STK32A, BNIP3L, GMIP, MDH1, TECPR2, DDIT3, APOL1, STK11, GRID2, EEF2, NRG1, USP13, ITPR1, GAPDH, VPS39, SNRPF, OBSCN, SCN1A, VPS37B, TBC1D5, BNIP3, PDK4, PI4K2A, TOLLIP, FNBP1L, VEGFA, C5, TBC1D17, GNAI3, EI24, HGS, CD163L1, ATP13A2, C9orf72, DAPK2, HSPA8, MYC, TMEM74, ATG4C, IPPK, FOXO3, CLDN7, CAPN1, CDKN2A, MRPS10, RETREG1, DKKL1, ITGB1, FANCC, SNRPD1, RAB5A, FANCL, CAPNS1, SLC35B3, VIPAS39, TSC1, MAP1LC3B2, TREM1, REEP2, ATG12, ATG14, SNF8, GAA, SLC35C1, SNRPB, FXR2, CHMP2B, NLRC4, CAPN10, FCGR3B, PIK3R4, TNIK, FKBP1A, CSPG5, PTPN22, RELA, CPA3, CX3CL1, PHYHIP, OPTN, TOMM20, RAB1A, CTSB, RAB11A, BIRC5, ACKR3, PRKN, CASP1, SNX14, VTA1, H3C8, ALKBH5, IHO1, LRRK2, DYNLL2, TP53INP2, VAMP7, CHMP4A, BOC, HPR, CASP4, KRT15, WIPI1, NTHL1, RHEB, CHMP4C, REP15, AMBRA1, CHMP4B, SUPT20H, LAMP1, VPS37A, MAPK8, MTMR3, MLST8, PTEN, C1orf210, NME2, RUBCN, UVRAG, RAB12, RB1, P2RX5, RAB33B, MAP2K7, RAC1, SLC1A4, H3C4, IKBKE, CASP3, MTSS1, WIPI2, VPS28, BLOC1S1, PRKAB2, PRKAA2, LAMTOR3, H3C2, VPS37C, TRAPPC8, KIAA1549L, VPS33B, HCAR1, VPS33A, EGFR, LAMTOR4, TSC2, CHMP6, NAMPT, TFEB, VPS4B, HSPB8, ADAMTS7, TP63, GDF5, S100A9, RGS19, CDKN1A, ASB2, KIF5B, NCKAP1, PSEN1, ATG13, ATG16L1, VAMP3, ATG16L2, SNAPIN, MAPK8IP1, FIS1, BIRC6, ZNF593, RRAGB, ERN1, BCL2, EIF2AK2, ATG7, LAMP2, NKX2-3, FUNDC2, TMEM39A, TMEM208, H3C12, TMBIM6, BAG3, DLC1, IL24, SLC1A3, MAP1S, H3C7, PACS2, TMEM59, UBC, SPHK1, ATG4A, FKBP1B, USP30, BAK1, ULK2, HSP90AA1, CA7, MRPS2, NHLRC1, FANCF, CASP8, SMURF1, TMEM203, SLCO1A2, CDKN1B, ACTRT1, PEX13, TOMM22, TOMM6, TEX38, VPS36, ZNF681, FADD, PIK3C3, STBD1, H3C6, PRKG1, VTI1B, FUNDC1, CD93, MBD5, H3C3, EIF2AK3, STX17, UBQLN2, ATG3, PRKAG3, RAF1, TBC1D25, RBM18, SQSTM1, MTERF3, H3C11, MTOR, DNAJB9, ITPKC, BAG1, ZCCHC17, SLC37A4, VTI1A, NR2C2, HDAC1, ATIC, FOXO1, ATG4B, CTSA, HSP90AB1, RBIS, MYH11, CANX, ATG9A, ATG2A, VPS4A, KRT73, SRPX, BCL2L1, CISD2, ATG101, TOMM70, S100A8, BID, ATG2B, RNF185, GABARAPL1, STAM2, MAP1LC3B, RPS27A, EMC6, HSF2BP, EPM2A, MEX3C, RPTOR, KRCC1, LIX1, ABL1, CLN3, USP10, XBP1, CLEC16A, MAPK1, ARSB, SFRP4, ELAPOR1, TRIM17, PIK3CB, SLC6A1, ITGB4, MAP3K12, FOS, RPS6KB1, NRG2, LSM4, H3C10, PNPO, PEX14, CCL2, TECPR1, DZANK1, SERPINB10, PRKAR1A, GRID1, MYOM1, RRAGD, HAP1, PPP1R15A, PARK7, VAMP8, RACK1, EDEM1, DNAJB1, PELP1, PRKD2, EPG5, GOPC, STOM, NDUFB9, UBB, SPNS1, SIRT2, CHAF1B, SNTG1, ATP5IF1, KCNK3, SUPT3H, ALPK1, RAB23, SNRPB2, TOMM40, STX12, TSG101, PINK1, HIF1A, MSTN, NBR1, TOMM5, CTSD, ATG4D, RB1CC1, FAS, PRKAG2, ERO1A, FGF7, VPS11, HDAC6
Column: 12920_2022_1261_MOESM1_ESM.txt--Unnamed_0
Caption: been reported in the literature as being involved in the autophagy process (HADb: http://www.autophagy.lu/index.html) [**1**]  Additional file 1. ARGs selected in this study

Genes (30): TM9SF1, MYOM1, MRPS2, NDUFB9, TBC1D5, MYC, PI4K2A, LIX1, NRBF2, ANXA5, RAB24, COX8A, PDK4, GAPDH, PELP1, BAK1, SUPT3H, KRCC1, ERBB2, TEAD4, CDKN1B, SNF8, RAB23, EGFR, CHMP6, ITGB4, DZANK1, SAR1A, ITGA6, VPS33B
Column: 12920_2022_1261_MOESM2_ESM.docx-0-id
Caption: value, and a total of 30 ARGs were found as candidate genes (Additional file **2**)  Additional file 2. Univariate Cox regression analysis detected a total of 30 ARGs, which were related to the GBM prognosis

Genes (19): CDKN1B, BAK1, MRPS2, VPS33B, TEAD4, NDUFB9, KRCC1, EGFR, RAB24, ITGA6, MYOM1, PDK4, TM9SF1, ITGB4, PELP1, GAPDH, SUPT3H, NRBF2, CHMP6
Column: 12920_2022_1261_MOESM3_ESM.txt--variable
Caption: prognosis. P-value < 0.05 was set as the cutoff value, and a total of **3**  Additional file 3. The LASSO-regression analysis identified 19 genes with non-zero coefficients

Paper: PMC9097333
